Paper: PMC9894241 (part 2 of 4)
Gene lists read by software from the paper's tables and supplementary files (Rummagene). Names were converted to human gene symbols, whatever the organism studied; row order is not kept.

Column: pnas.2211429119.sd05.xlsx-G2_REST-Dataset_S6_Differentially_expressed_genes_in_G1-G8
Caption: Dataset S05 (XLSX)  Click here for additional data file
Genes (1522): AADAT, AASS, ABCA10, ABCA3, ABCA5, ABO, ACE, ACKR3, ACP6, ACSM1, ACSM3, ACSS3, ACVRL1, ACY3, ADA2, ADAM22, ADAM8, ADAMTS1, ADAMTS15, ADAMTS2, ADAMTS7, ADAP2, ADCY1, ADCY2, ADCY3, ADCY4, ADCY6, ADCY9, ADD2, ADGRA2, ADGRB1, ADGRD1, ADGRG6, ADGRL3, ADORA1, ADRA2A, ADRB1, AFAP1L1, AFF3, AGAP3, AGPAT4, AGR2, AGXT, AHR, AHSP, AIF1L, AIG1, AK5, AKAP19, ALAS2, ALDH1A1, ALDH7A1, ALOX15, ALOX5, ALPL, ALS2CL, AMIGO2, ANGPT4, ANGPTL1, ANGPTL6, ANK1, ANK3, ANKEF1, ANKRD18A, ANKRD18B, ANO5, ANPEP, ANXA2, ANXA5, ANXA6, ANXA8, ANXA8L1, AOX1, APBA1, APBA2, APBB2, APLN, APOC1, APOE, APOL4, APP, AR, ARAP3, ARC, AREG, ARHGAP21, ARHGAP31, ARHGAP32, ARHGAP6, ARHGEF10L, ARHGEF11, ARHGEF26, ARHGEF28, ARHGEF35, ARHGEF5, ARL5C, ARPIN, ARTN, ASAP2, ASCL2, ASGR1, ASGR2, ASPNAT, ASRGL1, ASTN2, ATP10A, ATP1B2, ATP7B, ATP8B4, ATP9A, AXL, BAALC, BAG2, BAHCC1, BAIAP2, BAIAP3, BATF3, BCAM, BCAT1, BCL6, BCL6B, BCL9, BEGAIN, BEND4, BEND6, BEST3, BEX1, BEX2, BEX3, BIK, BIN1, BLNK, BLVRA, BMAL1, BMF, BMP3, BMPR1A, BMPR1B, BMPR2, BTBD19, C11orf21, C19orf38, C1QTNF2, C1orf198, C1orf226, C20orf203, C3orf70, C5AR1, C5AR2, C6orf132, C9orf43, CA1, CA2, CABP1, CACHD1, CACNA1H, CACNA2D3, CACNA2D4, CACNB1, CACNB4, CALD1, CALN1, CAMK1D, CAPN11, CAPN2, CAPN5, CAPRIN2, CASKIN2, CASS4, CAT, CATSPER1, CAV2, CAVIN1, CAVIN2, CCDC102A, CCDC112, CCDC149, CCDC8, CCL23, CCL24, CCL3, CCL3L1, CCN2, CCN3, CCR1, CCR2, CCR5, CCSER1, CD101, CD109, CD14, CD163, CD180, CD1A, CD1B, CD1C, CD1D, CD1E, CD200, CD209, CD300C, CD300E, CD300LB, CD34, CD52, CD59, CD7, CD74, CD79B, CD81, CD83, CD86, CD9, CD93, CDA, CDC14B, CDC42BPA, CDC42BPB, CDC42BPG, CDC42EP1, CDCA7, CDH2, CDH4, CDH9, CDK14, CDK20, CDKL5, CDKN1A, CEACAM19, CEBPD, CERS4, CES1, CETP, CFAP20DC, CFAP298-TCP10L, CFAP69, CFH, CFP, CGREF1, CHD5, CHI3L1, CHIC1, CHRNB1, CHST12, CHST15, CIB2, CIBAR1, CIITA, CILP2, CIMAP1B, CKAP4, CLC, CLCN4, CLDN12, CLDN19, CLEC10A, CLEC11A, CLEC14A, CLEC4C, CLEC4F, CLEC5A, CLEC7A, CLGN, CLIP2, CLIP3, CLSTN2, CLU, CMTM5, CMTM8, CNNM1, CNTN1, COBL, COBLL1, COCH, COL14A1, COL18A1, COL23A1, COL28A1, COL4A2, COL4A5, COL4A6, COL5A1, COL6A1, COL6A5, COL6A6, COL8A2, COL9A3, COLEC12, CORO2B, COTL1, CPAMD8, CPEB2, CPNE8, CPVL, CR1, CRIM1, CRIP2, CRISPLD2, CROCC, CROCC2, CRY1, CRYBG3, CRYGD, CSF1, CSF1R, CSPG4, CST3, CTDSPL, CTSE, CTSF, CTSG, CTSS, CTTN, CUEDC1, CUX2, CXCL10, CXCL12, CXCL14, CXCL16, CYBB, CYGB, CYP2E1, CYP2S1, CYP46A1, CYP7B1, CYYR1, DAB2, DACH1, DAGLA, DAPK1, DBI, DBN1, DCBLD2, DCLK2, DCN, DDAH1, DDIT4, DDIT4L, DDO, DDR1, DEGS2, DENND6B, DHCR24, DHRS3, DIRAS1, DKK2, DLEU7, DLGAP3, DLL1, DMGDH, DNAH3, DNAH6, DNAJC12, DNAJC6, DNM1, DNMT3B, DNTT, DOC2B, DOCK1, DOCK4, DOCK6, DOK2, DOK4, DPPA4, DPY19L2, DPYSL2, DPYSL3, DSC2, DSE, DSG2, DST, DTD1, DTX3, DTX4, DUSP15, DUSP2, DUSP6, DYNAP, DYNC2H1, DYNLT5, DYTN, EBF4, ECM1, EFHC2, EGFL7, EGR1, EGR2, EGR3, EHD2, EHD4, EIF5A2, ELANE, ELL2, ELN, ELOVL7, EMID1, EMILIN1, EMP1, EMP2, ENAH, ENHO, ENPP2, ENPP4, EPAS1, EPB41L2, EPB41L5, EPB42, EPCAM, EPGN, EPHB2, EPHB3, EPHB4, EPN2, EPOR, EPX, EREG, ERFE, ERVFRD-1, ESAM, ESPN, ETV5, EVA1C, EVPL, EXOC3L2, EXOC6B, EXPH5, EXT1, F13A1, F2RL1, F2RL3, F5, FAM110B, FAM114A1, FAM169A, FAM171A1, FAM171B, FAM178B, FAM20C, FAM229B, FAM241A, FAM89A, FAT1, FAXDC2, FBLN1, FBLN2, FBN1, FBP1, FBXO32, FCAR, FCER1G, FCER2, FCGR2B, FCGRT, FCRLA, FECH, FFAR4, FGD2, FGD5, FGD6, FGFR1, FGFR2, FGL2, FGR, FHDC1, FHL1, FHL2, FKBP10, FKBP14, FLNB, FLNC, FLT4, FLVCR2, FN1, FN3K, FOLH1, FOXP4, FPR1, FRMD4A, FSCN1, FSTL1, FTCD, FUT7, FXYD6, FZD1, FZD2, FZD3, G0S2, GABRD, GAD1, GALNT14, GAREM2, GAS1, GAS2L1, GAS2L3, GATA1, GATM, GBP1, GBP4, GCLM, GDF11, GDF15, GFRA2, GFRA3, GGTA1, GIMAP4, GIMAP8, GIPC3, GJA1, GKAP1, GLCCI1, GLIPR2, GLIS3, GLP1R, GLT1D1, GNAI1, GNAZ, GNG11, GNG2, GOLGA6L9, GOLGA8A, GOLGA8B, GOLGA8M, GOLGA8N, GOLGA8O, GOLGA8R, GPA33, GPAT3, GPBAR1, GPC1, GPC4, GPC6, GPER1, GPHN, GPLD1, GPM6B, GPR12, GPR153, GPR183, GPR27, GPR34, GPT2, GRID1, GRIFIN, GRIP1, GSDME, GSTM3, GTSF1, GYG2, GYPA, GYPB, GYPE, H2AJ, HAVCR2, HBA1, HBA2, HBB, HBD, HBG2, HBQ1, HDAC9, HDC, HDX, HFE, HGF, HHLA2, HIP1R, HK3, HLA-DMA, HLA-DMB, HLA-DOA, HLA-DPA1, HLA-DPB1, HLA-DQA1, HLA-DQA2, HLA-DQB1, HLA-DQB2, HLA-DRA, HLA-DRB1, HLA-DRB5, HLX, HMCN1, HMGA2, HMOX1, HNMT, HOMER1, HOMER2, HOOK1, HOXA1, HOXA10, HOXA11, HOXA13, HOXA2, HOXA3, HOXA4, HOXA5, HOXA6, HOXA7, HOXA9, HOXB2, HOXB4, HOXB5, HOXB6, HOXB7, HOXB8, HOXB9, HPGDS, HPSE, HRH2, HS3ST1, HS3ST3A1, HS3ST3B1, HSD3B7, HSH2D, HSPA4L, HTRA3, HVCN1, ICA1, ICAM1, ICAM5, ID3, IER3, IFI30, IFITM3, IGDCC4, IGF1R, IGFBP2, IGFBP4, IGFBP6, IGLL1, IGSF6, IL10RA, IL12RB2, IL13RA1, IL15, IL17RE, IL18RAP, IL1B, IL1R1, IL1RN, IL33R, IL7, INPP4B, INTU, IQSEC2, IRF4, IRF6, IRF8, IRS1, IRX1, IRX3, IRX5, ITGA1, ITGA11, ITGA5, ITGA7, ITGA9, ITGB3, ITGB5, ITGB7, ITM2A, JAG1, JAG2, JAKMIP2, JAML, JMY, JUP, KALRN, KANK2, KANK3, KCNA3, KCNA5, KCNC3, KCNH2, KCNJ2, KCNJ5, KCNK13, KCNK17, KCNMB1, KCTD12, KEL, KHDRBS2, KHDRBS3, KIAA1217, KIAA1549, KIF17, KIF21A, KIF26B, KIRREL1, KIRREL3, KLF1, KLF12, KLF2, KLF4, KLF5, KLF8, KLHDC8A, KLHL33, KREMEN1, KRT16, KRT17, KRT18, KRT23, KRT8, KRT80, KYNU, L3MBTL4, LAMB2, LAMB3, LAMC1, LAMP5, LAPTM4B, LCN10, LCN6, LCN8, LCT, LDLRAD3, LEPR, LGALS1, LGALS2, LGI2, LGR4, LHFPL2, LHFPL6, LHX6, LIF, LIFR, LILRA1, LILRA4, LILRA5, LILRA6, LILRB1, LILRB2, LILRB3, LILRB4, LIN7A, LIPN, LMNA, LMTK3, LOXHD1, LOXL3, LPAR1, LPAR6, LPO, LRATD2, LRFN3, LRIG1, LRP1, LRP4, LRP6, LRRC25, LRRC36, LRRC38, LRRC49, LRRK2, LRRN1, LSAMP, LST1, LTBP1, LUM, LY6E, LY86, LY96, LYZ, MACROH2A2, MAFB, MAFF, MAGI3, MAMDC2, MANEAL, MANSC1, MAP10, MAP3K20, MAP3K21, MAP9, MAPK10, MARCHF1, MARCHF3, MARCKS, MARCO, MARVELD1, MARVELD2, MATCAP2, MATN2, MATN4, MBOAT2, MCEMP1, MCF2L, MDFI, MDK, ME1, MECOM, MEF2A, MEF2C, MEFV, MEGF10, MEIS1, MEST, METRN, MEX3B, MFAP4, MFSD2A, MGLL, MGP, MITF, MLF1, MME, MMP14, MMP15, MMP17, MMP2, MMP25, MMP28, MMP8, MMRN1, MN1, MOB3B, MORC4, MPEG1, MPO, MPP2, MPP7, MPV17L, MRC1, MS4A14, MS4A2, MS4A4A, MS4A4E, MS4A6A, MS4A7, MSI2, MSLN, MSR1, MSRB3, MT1F, MTARC2, MTCL1, MTMR11, MTMR8, MTSS1, MUC19, MUC4, MYBPH, MYCL, MYCT1, MYEF2, MYH10, MYH11, MYL4, MYO18B, MYO1A, MYO1C, MYO1D, MYO5C, MYO6, MYOF, MYRFL, MZB1, NAALADL2, NAB2, NACC2, NAGA, NAP1L2, NAV1, NAV3, NBL1, NBPF3, NCAM1, NCF1, NCF2, NCS1, NDN, NDRG2, NDST3, NEBL, NECAB1, NEGR1, NEK10, NEO1, NFAM1, NFE2L3, NFIA, NHERF2, NHSL3, NIBAN2, NIBAN3, NID1, NKD1, NKD2, NKX2-3, NKX3-1, NLRP1, NLRP12, NLRP3, NMNAT3, NMT2, NMUR1, NOD2, NOG, NOL4L, NOS1AP, NOS3, NOTCH3, NPM2, NPR3, NPTX2, NR4A1, NR5A2, NR6A1, NRBP2, NRG4, NRGN, NRP1, NRP2, NRROS, NSUN7, NT5DC3, NT5E, NTHL1, NTRK1, NTSR1, NUDT10, NUDT14, NXF3, OAS1, OAS2, OAT, OBSL1, OCLN, OLFML2A, OLFML3, OPHN1, OSBP2, OSBPL6, OSCAR, OTUD7B, OTULINL, P2RX5, P2RY14, P2RY2, P2RY6, P3H3, P3H4, PACSIN1, PADI2, PADI3, PADI4, PAIP2B, PAK6, PALD1, PAM, PAPSS2, PAQR5, PAQR9, PARD3B, PARD6B, PARD6G, PATJ, PAWR, PCBP3, PCCA, PCDH9, PCDHGC3, PCNX2, PCOLCE2, PCSK5, PCYT1B, PDE2A, PDE3A, PDE4A, PDGFA, PDGFD, PDZD7, PDZD8, PECAM1, PELI2, PF4, PFKM, PFKP, PGAP1, PGF, PHACTR3, PHKA1, PHLDA1, PIEZO2, PIGR, PIK3R3, PILRA, PIM1, PIMREG, PIP4K2C, PKDREJ, PKIA, PKIB, PKLR, PKN3, PKP2, PLA2G2D, PLBD1, PLCB4, PLCD3, PLCH1, PLCL1, PLD2, PLD4, PLEKHA1, PLEKHA4, PLEKHA6, PLEKHA8, PLEKHB1, PLEKHG5, PLEKHO1, PLK3, PLS1, PLS3, PLSCR4, PLXNB2, PLXNC1, PMP22, PNMA6A, PODXL, PODXL2, POMC, PON2, POU2F2, POU4F1, PPARG, PPARGC1A, PPBP, PPFIA3, PPL, PPM1H, PPM1J, PPP1R14A, PPP1R16B, PPP1R3G, PPP1R9A, PPP2R3A, PRAG1, PRCD, PRDM16, PRDX2, PREX2, PRG2, PRG3, PRICKLE1, PRKCA, PRKCZ, PRKD3, PRLR, PROM1, PROS1, PRR33, PRR7, PRRG1, PRRT4, PRTFDC1, PRTN3, PRX, PRXL2A, PSAT1, PTAFR, PTCRA, PTGER3, PTGES, PTGFR, PTGFRN, PTGIR, PTGS2, PTH1R, PTP4A3, PTPN14, PTPRB, PTPRF, PTPRG, PTPRH, PTPRJ, PTPRM, PTPRN2, PTPRO, PURA, PVR, PXDC1, QPCT, RAB17, RAB23, RAB34, RAB3C, RAB3IP, RALGPS2, RAMP1, RANBP17, RAP1GAP, RAPGEF5, RARG, RARRES2, RASGEF1B, RASGRP3, RASL10A, RASSF4, RASSF8, RBFOX2, RBM47, RBP7, RBPMS, RBPMS2, RD3, RECK, REEP5, REEP6, RET, RETN, RETREG1, RFLNA, RGCC, RGS16, RGS3, RGS9BP, RHAG, RHBDF1, RHBDL3, RHCE, RHD, RHOB, RHOBTB1, RHOC, RHPN1, RIMKLA, RIN1, RIPOR3, RMND5B, RNF144B, RNF150, RNF182, RNF217, ROBO1, ROBO3, ROBO4, RP1L1, RPGRIP1, RPH3A, RPH3AL, RPL39L, RRAS2, RSPH1, RTKN2, RTL5, RTL8B, RTL8C, RTN4R, RUNDC3A, RUNX1T1, RUNX3, RXFP1, RXFP2, S100A10, S100A12, S100A16, S100A8, S100A9, S100B, S100Z, S1PR3, SACK1A, SAGE1, SALL4, SAMD11, SAMD12, SAMD4A, SAMHD1, SARM1, SATB2, SCARA5, SCG2, SCHIP1, SCIMP, SCML1, SCN1B, SCN4A, SCN8A, SCN9A, SCPEP1, SCRN1, SDC4, SEC11C, SECTM1, SELENBP1, SELENOP, SELL, SELP, SEMA3A, SEMA3C, SEMA4A, SEMA4F, SEMA6B, SERINC2, SERPINA1, SERPINB2, SERPINB9, SERPINE1, SERPINF1, SERTM2, SEZ6L, SFMBT1, SFMBT2, SFRP5, SFXN3, SGCB, SGK1, SGMS2, SGSH, SH2D4A, SH3BGRL2, SH3PXD2A, SHANK1, SHD, SHROOM4, SHTN1, SIGLEC1, SIGLEC11, SIGLEC14, SIGLEC15, SIGLEC9, SIPA1L2, SIRPB1, SKAP1, SKIDA1, SLAIN1, SLAMF6, SLAMF9, SLC11A1, SLC12A3, SLC15A3, SLC16A9, SLC22A15, SLC24A4, SLC25A23, SLC25A27, SLC26A11, SLC27A3, SLC27A6, SLC28A3, SLC29A2, SLC2A10, SLC2A12, SLC2A13, SLC2A3, SLC2A6, SLC35E4, SLC35G1, SLC37A2, SLC38A1, SLC40A1, SLC46A2, SLC4A1, SLC4A3, SLC4A4, SLC52A3, SLC5A9, SLC6A12, SLC6A8, SLC6A9, SLC7A11, SLC7A7, SLC8A3, SLCO2A1, SLCO5A1, SLFN14, SLITRK4, SLITRK5, SLPI, SMAD6, SMARCA1, SMIM14, SMPD3, SMPDL3B, SNAI1, SNCAIP, SNTA1, SOCS2, SORBS1, SORBS3, SORCS2, SOSTDC1, SOWAHD, SOX8, SPAG6, SPARC, SPATA18, SPATA6, SPATS2L, SPIB, SPIN3, SPIRE1, SPON1, SPP1, SPRED1, SPRED2, SPRY1, SPRY2, SPRY4, SPTA1, SPTB, SPTLC3, SRC, SRGAP1, SRGAP3, SSC5D, ST14, ST18, ST3GAL4, ST6GALNAC1, ST6GALNAC2, ST8SIA1, STAB2, STAP2, STARD13, STARD8, STEAP4, STK32B, STK33, STON1, STOX2, STX11, STXBP1, STXBP6, STYXL2, SUCLG2, SULF2, SYCP2, SYCP2L, SYDE1, SYDE2, SYN1, SYT17, SYTL4, TACSTD2, TAMALIN, TANC1, TANC2, TARM1, TBC1D8B, TBX18, TBXA2R, TC2N, TCAF2, TCEAL9, TCN2, TDRD9, TEAD4, TENT5C, TESC, TFCP2L1, TFR2, TFRC, TGFA, TGFBI, TGM2, THBS1, TICAM1, TIFAB, TIMP1, TIPE3, TLCD4, TLN2, TLR5, TLR6, TLR7, TLR8, TM4SF1, TMC4, TMEM117, TMEM121B, TMEM150B, TMEM204, TMEM217, TMEM255B, TMEM268, TMEM51, TMEM52B, TMEM63C, TMIE, TMIGD2, TMPRSS13, TMTC2, TNF, TNFAIP2, TNFRSF11A, TNFRSF1B, TNFSF13, TNFSF8, TNS3, TOM1L1, TOP6BL, TP63, TP73, TPBG, TPO, TPPP, TPPP3, TPSAB1, TPSB2, TPSD1, TPST1, TREM1, TREM2, TRH, TRIB1, TRIM10, TRIM32, TRIM46, TRIM47, TRIM71, TRIM72, TRIM9, TRO, TRPC1, TRPM2, TRPS1, TRPV3, TSLP, TSPAN10, TSPAN32, TSPAN5, TSPAN7, TSPAN9, TSPYL5, TTC12, TTC24, TTC39B, TTC8, TTLL6, TTLL7, TUBB1, TUBB6, TUFT1, TWIST1, TXK, TYMP, TYROBP, UBE2E2, UBE2E3, UBXN11, UGGT2, UGT2B28, UHRF1, UMODL1, UNC13B, UNC5C, UNC93B1, UNCX, UPK3A, USP44, USP45, UST, VASH1, VAV2, VCAN, VEGFA, VEGFC, VIPR1, VLDLR, VPS13A, VSIG10L, VSIG2, VSIG4, VSNL1, VSTM1, VWDE, WDFY3, WDR17, WDR35, WDR49, WDR86, WFS1, WHRN, WLS, WNT5B, WT1, WWC1, XIRP1, XK, XPNPEP2, ZC2HC1A, ZCCHC18, ZDHHC1, ZDHHC11B, ZFHX3, ZFP36, ZFP36L1, ZFPM1, ZHX2, ZMYND15, ZNF135, ZNF154, ZNF205, ZNF229, ZNF273, ZNF287, ZNF300, ZNF354C, ZNF358, ZNF366, ZNF385A, ZNF385B, ZNF385D, ZNF391, ZNF418, ZNF462, ZNF467, ZNF502, ZNF521, ZNF532, ZNF608, ZNF667, ZNF683, ZNF697, ZNF703, ZNF704, ZNF711, ZNF793, ZNF841, ZNF843

Column: pnas.2211429119.sd05.xlsx-G3_REST-Dataset_S6_Differentially_expressed_genes_in_G1-G8
Caption: Dataset S05 (XLSX)  Click here for additional data file
Genes (1502): AADAT, ABCA1, ABCA13, ABCA2, ABCA5, ABCA7, ABCC3, ABHD17C, ABI3, ABO, ABR, ABTB2, ABTB3, ACKR3, ACP6, ACSBG1, ACSM1, ACSM3, ACVR1, ACVRL1, ADAM22, ADAM32, ADAMDEC1, ADAMTS10, ADAMTS14, ADAMTS2, ADAMTS7, ADAMTSL4, ADARB1, ADCY2, ADCY4, ADCY7, ADCYAP1, ADD2, ADGRA2, ADGRB1, ADGRD2, ADGRE1, ADGRE2, ADGRE3, ADGRF1, ADGRG1, ADGRG5, ADGRG6, ADGRL3, ADM, ADPRHL1, ADRA2B, ADRA2C, ADRB1, ADRB2, AEBP1, AFAP1L1, AFDN, AFF2, AGAP9, AGMAT, AGR2, AGRN, AGXT, AIF1L, AIG1, AIM2, AIRE, AK4, AK5, AKAP6, AKT3, ALCAM, ALDH1A1, ALDH2, ALDH4A1, ALDOC, ALOX12, ALOX15, ALPK3, ALS2CL, ANGPT1, ANK1, ANK3, ANKEF1, ANKH, ANKRD18B, ANKRD22, ANKRD33B, ANKRD35, ANKRD55, ANKRD9, ANKS6, ANO7, ANTXR1, ANXA3, ANXA5, AOAH, AOC3, AOX1, APBA2, APCDD1, APOC1, APOL4, APP, AQP3, AQP6, ARAP3, ARC, ARG1, ARHGAP21, ARHGAP22, ARHGAP24, ARHGAP31, ARHGAP5, ARHGEF10L, ARHGEF11, ARHGEF12, ARHGEF28, ARHGEF35, ARHGEF5, ARID5A, ARID5B, ARL10, ARL4C, ARPP21, ASGR2, ASIC1, ASS1, ATAD3C, ATP13A2, ATP1B1, ATP2B3, ATP2B4, ATP6V0A1, ATXN1, AUTS2, AZU1, B3GNT7, B4GAT1, B9D1, BAALC, BAIAP3, BAMBI, BANK1, BASP1, BCAT1, BCL2L10, BCL2L11, BCL3, BCL6B, BCL9, BEND6, BEX1, BEX2, BEX3, BEX4, BHLHE23, BHLHE41, BIK, BIVM, BLNK, BLVRA, BLVRB, BMP3, BMP4, BMPR1B, BMPR2, BPI, BSPRY, BST1, BTBD19, BTC, BTG2, BTNL8, C11orf21, C12orf42, C1QTNF4, C20orf203, C2orf66, C3, C3AR1, C3orf70, C3orf80, C5AR2, C6orf132, CA13, CA4, CA8, CACNA1H, CACNA2D2, CACNA2D3, CACNB4, CADPS, CALCRL, CAMK1, CAMK2B, CAMK2D, CAPG, CAPN11, CAPN3, CAPRIN2, CARD19, CARMIL1, CASZ1, CATSPER1, CAV1, CAV2, CAVIN1, CAVIN2, CBX6, CCDC102A, CCDC175, CCDC188, CCDC3, CCDC8, CCDC89, CCDC92, CCL1, CCL28, CCL3, CCL3L1, CCN3, CCNA1, CCND1, CCND3, CD109, CD19, CD1A, CD1C, CD1E, CD200, CD226, CD24, CD248, CD300A, CD300C, CD300E, CD300LB, CD34, CD36, CD38, CD58, CD59, CD7, CD72, CD82, CD84, CD86, CD9, CD96, CDCA7, CDCP1, CDH1, CDH2, CDH23, CDH26, CDH4, CDH9, CDK14, CDK15, CDKL5, CDKN1C, CDKN2A, CDKN2B, CDKN2D, CDRT4, CEACAM1, CEACAM3, CEACAM4, CEACAM6, CEACAM8, CEBPA, CEBPE, CEL, CELSR1, CELSR3, CERS1, CERS4, CES1, CFAP20DC, CFAP47, CFD, CHD5, CHDH, CHIC1, CHIT1, CHN2, CHRNA6, CIAO3, CIITA, CIMIP2B, CIROZ, CKB, CLCN5, CLEC10A, CLEC11A, CLEC12A, CLEC2D, CLEC2L, CLEC4D, CLEC4E, CLEC5A, CLEC9A, CLIC2, CLIP3, CLNK, CLSTN2, CLU, CMTM2, CMTM4, CNKSR2, COBLL1, COL14A1, COL17A1, COL23A1, COL27A1, COL4A5, COL6A3, COL6A5, COLEC11, COLEC12, CORO2A, CORO2B, CORO6, CPAMD8, CPEB2, CPED1, CPNE7, CPNE8, CPT1C, CPVL, CPXM1, CRACD, CRACDL, CREB5, CRIP2, CRISP3, CRISPLD2, CRMP1, CROCC2, CRYBG3, CSF3R, CSRP2, CTDSPL, CTNNA2, CTNND1, CTSE, CTSG, CTSL, CTSW, CTTN, CTXN1, CUBN, CUEDC1, CX3CR1, CXCL12, CXCL8, CXCR1, CXCR2, CXXC5, CYP1B1, CYP27A1, CYP2S1, CYP46A1, CYP4F11, CYP4F2, CYP7B1, CYSLTR2, CYTH4, CYTL1, CYYR1, DACT1, DAGLA, DBN1, DCBLD1, DCHS1, DDAH1, DDIT4, DDIT4L, DDR1, DDX3Y, DEFA3, DEFA4, DEGS2, DENND6B, DEPTOR, DHRS11, DHRS3, DIPK1B, DIRAS3, DISC1, DLGAP2, DLGAP3, DLL1, DLL3, DLX2, DLX4, DMTN, DNAH8, DNAJC12, DNAJC5B, DNM1, DNM3, DNMT3B, DNTT, DOC2B, DOCK1, DOCK6, DPEP1, DPP10, DPPA4, DPYSL2, DPYSL3, DRAM1, DRC10, DSC2, DSE, DSG2, DST, DTNA, DTX1, DTX3, DUSP15, DYDC2, DYSF, DYTN, DZIP1L, EBF1, EBI3, ECHDC2, EDEM1, EEF1A2, EFHC2, EGFL7, EGLN1, ELANE, ELAVL4, ELF4, ELFN2, ELOVL7, EMILIN1, EMP2, ENAH, ENO2, ENPP3, EPB41L2, EPB41L3, EPCAM, EPCIP, EPHA3, EPHB3, EPN2, EPX, ERFE, ERVFRD-1, ESAM, ESPN, EVC, EVC2, EVPL, EXOC3L2, EXOC6B, EXT1, F12, F13A1, F2RL3, F3, FAAH, FAM110B, FAM124A, FAM167A, FAM171A1, FAM178B, FAM180B, FAM20C, FAM241A, FAM81A, FBLN2, FBLN5, FBN2, FBP1, FBXL13, FBXO21, FCAR, FCGR3B, FCHO2, FCRLB, FER1L6, FGD2, FGD5, FGD6, FGF13, FGFR1, FGFR2, FGFR3, FGFRL1, FHL1, FHL2, FIBCD1, FIGNL2, FIRRM, FKBP1B, FLNB, FLT4, FN3K, FNBP1L, FNDC10, FNIP2, FOLH1, FOLR3, FOXC1, FOXL1, FOXO1, FOXRED2, FRMD4A, FSTL3, FUOM, FUT7, FZD3, FZD6, FZD9, GABARAPL1, GABRE, GALM, GALNT12, GALNT14, GALNT18, GAPT, GAS2L3, GATA1, GATM, GBGT1, GCA, GCLM, GCNT1, GCSAML, GDA, GDF10, GDF15, GFI1, GFI1B, GFOD1, GGTA1, GIPR, GJA4, GLB1L, GLIPR2, GLIS3, GLT1D1, GNAI1, GNAZ, GNB5, GNGT2, GNPDA1, GOLGA6L7, GOLGA6L9, GOLGA8A, GOLGA8B, GOLGA8M, GP9, GPA33, GPAT3, GPC4, GPC6, GPM6B, GPR12, GPR132, GPR146, GPR152, GPR153, GPR160, GPR174, GPR183, GPR35, GPRC6A, GPT2, GREM1, GRIK5, GRK5, GSDME, GSN, GSTM2, GSTM5, GTF2IRD1, GTSF1, GUCY1A1, GUCY2D, GXYLT2, GYPB, GYPE, H2AC25, H2AJ, HAL, HBD, HCAR1, HDAC4, HDX, HES1, HES4, HIF3A, HIVEP2, HIVEP3, HLA-DMB, HLA-DOA, HLA-DPA1, HLA-DPB1, HLA-DQA1, HLA-DQA2, HLA-DQB1, HLA-DQB2, HLA-DRA, HLA-DRB1, HLA-DRB5, HMCN1, HMGN5, HNRNPLL, HOMER2, HOPX, HOXA1, HOXA10, HOXA11, HOXA2, HOXA3, HOXA4, HOXA5, HOXA6, HOXA7, HOXA9, HOXB2, HOXB3, HOXB4, HOXB5, HOXB6, HOXB7, HOXB8, HOXB9, HP, HPGD, HPGDS, HPN, HRH1, HS3ST3B1, HS3ST4, HSH2D, HSPB6, HSPG2, HTR1F, HTR7, HTRA3, HYAL2, HYAL3, ICA1, ID2, IFFO2, IFITM10, IFITM3, IGF2BP3, IGIP, IGLL1, IGSF1, IGSF10, IGSF9B, IKZF2, IL12RB2, IL15, IL17RB, IL1R2, IL1RN, IL31RA, IL33R, IL5RA, IL7, ILDR2, INA, INHBA, INPP5J, INTU, IQCE, IQCJ-SCHIP1, IQSEC2, IQSEC3, IRF6, IRF8, IRX1, IRX3, IRX5, IRX6, ISG20, ITGA2, ITGA2B, ITGA9, ITGAE, ITGB2, ITGB3, ITGB4, ITGB5, ITGB7, ITGB8, ITPKA, JAG1, JAZF1, JHY, JUP, KALRN, KAZALD1, KBTBD7, KCNC3, KCNE5, KCNH2, KCNH7, KCNH8, KCNIP3, KCNJ15, KCNJ2, KCNJ3, KCNK12, KCNK17, KCNMA1, KCNQ1, KCTD6, KCTD7, KDM4B, KDM5D, KEL, KHK, KIAA1217, KIAA1549, KIF17, KIF1A, KIF21A, KIF26A, KIF6, KIRREL1, KIRREL3, KIT, KLF1, KLF11, KLHDC7B, KLHDC8A, KLHL30, KLK1, KLRG2, KRABD3, KRT18, KRT8, L3MBTL4, LAMA3, LAMA5, LAMB2, LAMB4, LAMC1, LAMC3, LAMP5, LANCL3, LAPTM5, LARGE2, LAT2, LAX1, LCN2, LCT, LDLRAD2, LDLRAD3, LDLRAD4, LFNG, LGALS1, LGALS2, LGALS3, LGALS3BP, LGSN, LHX6, LILRB1, LILRB2, LILRB4, LMNTD2, LMO4, LOXHD1, LOXL1, LOXL3, LPAR1, LPAR3, LPAR4, LPAR5, LPAR6, LPIN3, LPO, LPXN, LRP1, LRP3, LRRC3B, LRRC49, LRRK2, LRRN1, LSP1, LST1, LTBP1, LTC4S, LTF, LY6K, LYZ, M1AP, MAB21L4, MACC1, MACROD2, MAFB, MAGI3, MAMLD1, MAN1A1, MAOB, MAP10, MAP1A, MAP1LC3B2, MAP3K10, MAP3K15, MAP7, MAPK15, MAPRE3, MATN2, MCAM, MCF2L, MDK, ME1, MED12L, MEGF10, MEIS1, MEIS2, METRNL, MEX3A, MEX3B, MFAP3L, MFAP4, MFRP, MFSD2B, MGAM, MGAM2, MGAT3, MGMT, MICAL2, MISP, MITF, MKRN3, MLNR, MME, MMP14, MMP2, MMP25, MMP28, MMRN1, MNDA, MORN4, MPEG1, MPL, MPO, MPP7, MREG, MS4A2, MS4A3, MSC, MSI2, MSLN, MSR1, MTARC1, MTCL1, MTSS1, MTUS1, MUC19, MUC4, MYCL, MYCN, MYCT1, MYL4, MYL9, MYO15A, MYO18B, MYO5C, MYRF, NACC2, NAV1, NAV2, NAV3, NBEA, NBL1, NCALD, NCAM1, NCOA7, NCS1, NDFIP2, NDN, NDRG2, NDST3, NEBL, NECTIN1, NECTIN4, NEDD4L, NEFH, NEGR1, NEO1, NETO2, NEURL1B, NFE2, NFIA, NFIL3, NGEF, NHERF2, NHS, NHSL2, NIBAN2, NID1, NINJ1, NIPA1, NKD1, NKX2-3, NKX3-1, NLRC3, NLRC4, NLRP12, NOD2, NOTCH3, NOXA1, NPHP1, NPR3, NPW, NR4A2, NR5A1, NR5A2, NR6A1, NRCAM, NRG1, NRG4, NRIP3, NRP2, NRXN2, NT5DC2, NT5DC3, NTN1, NTNG2, NUDT10, NXF3, NYNRIN, OBSL1, OCLN, ODAD2, OGG1, OLFM3, OLFM4, OLFML2A, OLFML2B, OLIG1, OLIG2, OLR1, OPHN1, OPRD1, OR14L1, OR6C2, OR9A4, ORAI1, ORM1, OSBP2, OSBPL1A, OSBPL3, OTULINL, P2RX6, P2RY12, P2RY13, P2RY2, P3H3, PABPC4L, PADI3, PAIP2B, PAK6, PALM, PALM2AKAP2, PANX2, PAQR9, PARD3B, PARVG, PATJ, PAWR, PAX5, PBX3, PCBP3, PCCA, PCDH15, PCDH9, PCDHGB2, PCLO, PCNX2, PCOLCE2, PCSK4, PDCD1, PDE1A, PDE2A, PDE4DIP, PDGFA, PDGFC, PDGFD, PDLIM1, PDLIM2, PDZRN3, PEAR1, PELI1, PF4, PGAM5, PGLYRP1, PGM3, PGPEP1L, PHACTR3, PHGDH, PHKA1, PHLDA1, PHLDA2, PHLDB3, PHYHD1, PI15, PI4K2A, PIEZO2, PIMREG, PINLYP, PIP4K2C, PIR, PKIA, PKIG, PKLR, PKP2, PLAT, PLBD2, PLCD3, PLCG1, PLCH1, PLCL1, PLEKHA6, PLEKHA8, PLEKHF1, PLEKHH3, PLP2, PLPP3, PLPPR3, PLS1, PLTP, PLXDC2, PLXNB1, PLXNB2, PLXNB3, PLXNC1, PMEPA1, PNMA3, PNMA5, PNMA6A, PNMA6E, PNMA8B, PODXL2, POGLUT2, POU4F1, PPARD, PPARGC1A, PPBP, PPFIBP2, PPL, PPP1R16B, PPP1R26, PPP1R3G, PPP1R9A, PRAME, PRDM16, PRG3, PRICKLE1, PRKAR2B, PRKCD, PRKCZ, PRKD3, PRLR, PRMT2IP, PRODH, PRR16, PRR33, PRR5L, PRRG1, PRRT4, PRSS21, PRSS33, PRSS57, PRTFDC1, PRTN3, PRXL2A, PSD3, PTCRA, PTGDR2, PTGDS, PTGER3, PTGES, PTGFRN, PTGIR, PTGR1, PTH1R, PTH2R, PTMS, PTPN14, PTPRG, PTPRH, PTPRM, PTPRN2, PTX3, PTX4, PURA, PXDN, PXK, RAB11FIP5, RAB31, RAB34, RAB3C, RAB44, RAB6B, RAB9B, RAC3, RADIL, RAET1E, RANBP17, RARG, RARRES2, RASAL1, RASD1, RASGRF1, RASGRP3, RASL10A, RASSF5, RASSF7, RASSF8, RBFOX3, RBM20, RBM38, RBPMS2, RCAN1, RCBTB1, RCOR2, RD3, RECK, REEP6, RETN, RFLNB, RFX8, RGCC, RGS10, RHAG, RHBDF1, RHCE, RHEX, RHOH, RIN2, RMDN2, RMND5B, RNF112, RNF175, RNF217, ROBO1, ROBO3, ROBO4, RPL39L, RSPH1, RTL8A, RTL8C, RUNX1T1, RUNX3, RWDD2A, RXFP1, RXFP2, S100A8, S100A9, S100P, SACK1A, SAGE1, SAMD11, SAP30L, SARM1, SASH3, SBK2, SBK3, SCARA3, SCCPDH, SCD, SCD5, SCGB3A1, SCHIP1, SCIMP, SCML1, SCML2, SCN1B, SCN8A, SCN9A, SCRN1, SCUBE1, SDK2, SDS, SDSL, SECTM1, SEL1L3, SELE, SELENOP, SELL, SELPLG, SEMA3C, SEMA3D, SEMA4C, SEMA7A, SEPTIN8, SERPINA1, SERPINB10, SERPINB6, SERPINB9, SERPINE1, SERPINE2, SERPINF2, SERPING1, SERTM2, SFXN3, SGCB, SGK1, SGPP1, SGSH, SH2D3C, SH2D4A, SH2D4B, SH3BP2, SH3BP4, SH3GLB2, SH3PXD2B, SH3RF3, SH3TC2, SHANK1, SHANK3, SHB, SHC1, SHD, SHE, SHISAL2A, SHROOM1, SHROOM4, SHTN1, SIAE, SIGLEC12, SIGLEC6, SIMC1, SIPA1L2, SIX5, SKIDA1, SKIL, SLC12A7, SLC16A1, SLC18A1, SLC18A2, SLC22A31, SLC24A3, SLC25A1, SLC26A11, SLC28A3, SLC2A1, SLC2A10, SLC2A5, SLC2A7, SLC40A1, SLC43A2, SLC44A1, SLC45A3, SLC46A3, SLC48A1, SLC4A11, SLC4A3, SLC52A3, SLC5A10, SLC67A1, SLC6A9, SLC7A10, SLC7A2, SLC7A5, SLC8A1, SLC8A3, SLC9A9, SLCO4A1, SLCO5A1, SLITRK6, SLPI, SMAD6, SMAD7, SMAGP, SMIM2, SMOX, SNAI1, SNX10, SNX9, SPARC, SPATC1L, SPEF2, SPINK2, SPINK4, SPNS3, SPOCK1, SPON1, SPON2, SPP1, SPR, SPSB1, SPTB, SRC, SRGAP3, SRL, SSC5D, SSPN, SSX2IP, ST18, ST6GALNAC1, ST8SIA6, STAB1, STAB2, STAP1, STAR, STK32B, STON2, STRIP2, STXBP1, STYXL2, SULF2, SYNE2, SYNGR1, SYNJ2, SYTL4, TACSTD2, TANC1, TARM1, TBC1D8B, TBL1X, TBXA2R, TCEAL9, TCN1, TDRD10, TDRD9, TDRKH, TEAD1, TESMIN, TET1, TFF3, TGFA, TGFB1I1, TGFBI, TGM2, THAP10, THBD, THBS4, THEM4, THNSL2, THSD7A, TIAM1, TIE1, TIMP4, TINAGL1, TKTL1, TLCD2, TLCD5, TLE1, TLR10, TM4SF1, TM6SF1, TM7SF3, TMC4, TMEM119, TMEM121B, TMEM130, TMEM150B, TMEM163, TMEM184A, TMEM229B, TMEM25, TMEM44, TMEM8B, TMIE, TMIGD2, TMOD1, TMSB4Y, TMTC2, TNFAIP2, TNFRSF11A, TNFRSF18, TNFRSF19, TNFRSF21, TNFRSF4, TNFSF10, TNFSF13, TNN, TNXB, TP73, TPCN1, TPK1, TPM1, TPO, TPPP, TPPP3, TPSAB1, TPSB2, TPSD1, TRAF3IP2, TRAF4, TRH, TRIB3, TRIM2, TRIM46, TRIM47, TRIM6, TRIM7, TRIM71, TRIM72, TRIM8, TRIM9, TRIP10, TRO, TRPM6, TRPV3, TSKS, TSLP, TSPAN15, TSPAN17, TSPAN2, TSPAN32, TSPAN7, TSPAN9, TSPO2, TTC28, TTC7B, TTLL10, TTLL7, TTLL9, TTN, TUBB1, TUBB2A, TUBB6, TUSC1, TVP23C, TWSG1, UACA, UBASH3B, UGGT2, UGT2B11, UGT2B28, ULBP1, ULBP3, UMODL1, UNC13B, UROC1, USP2, USP40, USP44, USP45, UST, UTY, VAMP5, VDR, VEGFA, VENTX, VIM, VLDLR, VNN1, VOPP1, VSIR, VSTM1, VWCE, VWF, WDFY4, WDR49, WFDC1, WIPF3, WNT10B, WNT5B, WNT7B, WT1, WWC2, XK, XYLT1, ZBTB42, ZC2HC1A, ZC3H12C, ZCCHC2, ZCCHC24, ZDHHC14, ZEB1, ZFP36L1, ZFP92, ZFPM1, ZFY, ZFYVE9, ZG16B, ZNF107, ZNF334, ZNF366, ZNF385D, ZNF440, ZNF486, ZNF532, ZNF536, ZNF595, ZNF608, ZNF626, ZNF662, ZNF664, ZNF704, ZNF711, ZNF804A, ZNF827, ZNF853, ZNF90
